Gene lists read by software from the paper's tables and supplementary files (Rummagene). Names were converted to human gene symbols, whatever the organism studied; row order is not kept.

Genes (19): LGR5, MUC2, TJP1, MKI67, EGFR, CHGA, BMI1, ERBB3, ERBB2, BCL2, ERBB4, DEFA5, TFF3, GP2, BAX, LYZ, DCLK1, CDH1, OCLN
Column: nihms-1531959.nxml--Human_Gene
Caption: expression (Table 1) was quantified as previously described(9, 16) and primers are listed in **Table 2**  Listing of individual qPCR primers used for each murine and human geneStructuralCDH1TJP1OCLNHomeostasisMKI67BAXBCL2LGR5BMI1ErbBEGFRERBB2ERBB3ERBB4Epithelial Cell SpecificCHGADCLK1GP2Goblet and Paneth CellsMUC2TFF3Reg3γ / REG3αLyz1 / LYZDefa1 / DEFA5

Genes (17): MUC2, MKI67, BMI1, OCLN, BCL2, ERBB4, ERBB3, BAX, ERBB2, EGFR, CHGA, GP2, DCLK1, LGR5, TFF3, CDH1, TJP1
Column: nihms-1531959.nxml--Gene

Paper: PMC6930976
